Paper: PMC9870311
Gene lists read by software from the paper's tables and supplementary files (Rummagene). Names were converted to human gene symbols, whatever the organism studied; row order is not kept.

Column: DataSheet_1.docx-2-Gene
Caption: in the CRC and their corresponding inhibitors have been approved by the FDA ( **Supplementary Table 1**)  Click here for additional data file
Genes (83): ACTA2, ANGPT2, AXL, CALD1, CCL5, CCR5, CD2, CD200, CD27, CD274, CD276, CD28, CD3D, CD3E, CD4, CD40, CD74, CD80, CD86, CD8A, CDH1, CIITA, CLDN3, CLDN4, CLDN7, CMKLR1, COL4A1, CTLA4, CXCL10, CXCL11, CXCL13, CXCL9, CXCR6, EMP3, EOMES, FBN1, FLNA, FLT1, FN1, FOXC2, GZMA, GZMB, GZMK, HAVCR2, HLA-DQA1, HLA-DRA, HLA-DRB1, HLA-E, IDO1, IFNG, IKBKE, IL10, IL2RB, IL2RG, LAG3, LOX, LOXL2, NKG7, PDCD1, PDCD1LG2, PRF1, PSMB10, PTPRC, ROR2, SH3PXD2A, STAT1, STAT3, TAGAP, TAGLN, TBX21, TGFB1, TGFBR2, TIGIT, TNC, TNFRSF14, TNFRSF9, TNFSF4, TWIST1, VEGFC, VIM, VSIR, ZEB1, ZEB2
